Paper: PMC10206164
Source: Rummagene, which extracts columns of genes from supplementary tables. Genes are given as human symbols even where the study used another organism, and not in the table's order.

Column: mmc4.xlsx-S_Table_5-Unnamed_1
Caption: Supplementary Tables S1–S13
Genes (11): ARL17A, ARL17B, DCAKD, GOSR2, HEXIM2, ITGB3, KPNB1, LRRC37A2, NMT1, NSF, TBKBP1
